Source: Rummagene, which extracts columns of genes from supplementary tables. Genes are given as human symbols even where the study used another organism, and not in the table's order.

Genes (16): ACTG2, CUL3, DNAJB12, DNAJC11, DNAJC7, DNAJC8, FTH1, GCLC, HACD3, HMOX1, PIK3CB, PIK3R2, PRKCA, PRKCD, SQSTM1, STIP1
Column: ijms-25-03246.nxml-Table_1-Unnamed_0

Genes (12): ARAF, CSNK2A1, EIF2AK2, IGF2R, MAP4K4, MYD88, PIK3CB, PIK3R2, PRKACA, RIPK1, TDP2, TRADD
Column: ijms-25-03246.nxml-Table_2-Unnamed_0

Paper: PMC10970132
